Paper: PMC5025555 (part 1 of 25)
Source: Rummagene, which extracts columns of genes from supplementary tables. Genes are given as human symbols even where the study used another organism, and not in the table's order.

Column: 12864_2016_3077_MOESM2_ESM.xlsx-Table_S4-Unnamed_2
Caption: Recently, we used Gaussian kernel density estimation across the binding profiles of 54**2**  H1hESC TFBS Clusters info. Table S2. Comparison of motifless binding peaks and HOT regions. Table S3. Information of HOT regions in 154 files. Table S4. Key TF genes. Table S5. Developmental TF genes. Table S6. Repetitive elements in HOT regions. Table S7. 1046 Validated elements in HOT regions. Table S8. gene list of associated “gained” HOT regions. Table S9. Enriched TF gene list. Table S10. Enrichment of bivalent genes in HOT regions. Table S11 GO analysis of activated HOT regions in H1-derived cells. (XLSX 766 kb)
Genes (22): ATF2, EGR1, FOXP3, GATA3, HIF1A, MEF2C, MYOD1, NFIB, NFKB1, NFKB2, RPS6KB1, SIX1, SRF, STAT3, TBX1, TBX2, TBX3, TBX4, TBX5, TF, VEGFA, ZNF217

Column: 12864_2016_3077_MOESM2_ESM.xlsx-Sheet_S5-Table_S5_Developmental_TF_genes_related_to_Figure1
Genes (594): ADAM8, ADD1, ADNP2, AEBP1, AHRR, AKT1, ALX4, AMH, ANKRD30B, APBB1, APBB2, ARHGEF2, ARID3A, ARID5A, ARNT2, ARRB1, ARRB2, ARX, ASCL1, ASCL2, ASH1L, ATF1, ATF4, ATMIN, ATOH8, BARHL1, BARHL2, BARX1, BARX2, BAZ2A, BCL11B, BCL3, BCL6, BCOR, BHLHE22, BHLHE40, BMP7, BPTF, BRD3, BRD7, BRF1, BRF2, BSX, CAMK1D, CARD11, CASZ1, CBFA2T3, CBL, CCND1, CCND2, CCND3, CDCA4, CDCA7, CDK5, CDK9, CDX2, CEBPA, CEBPB, CEBPD, CEBPG, CERS2, CERS4, CFAP20, CHD4, CMIP, CNOT8, CREB3, CREB3L1, CREB3L4, CREB5, CREBBP, CREM, CRTC1, CSNK2A2, CSRNP1, CTBP1, CTDP1, CTNNB1, CUX1, CYLD, DAB2IP, DAP, DBP, DBX1, DDX3X, DEAF1, DEDD2, DGKQ, DIDO1, DLX2, DLX3, DLX4, DMBX1, DMRT3, DMRTA2, DOT1L, DPF1, DYNC2I1, DYRK2, E2F1, E2F3, E2F8, EBF3, EBF4, EDEM2, EEF1D, EGR1, EGR3, ELF3, ELF4, ELK3, ELK4, EMX1, EMX2, EN1, EN2, ENDOG, ENO1, EOMES, EPAS1, ETS1, ETV2, ETV3, ETV3L, ETV5, EVX2, FEV, FLNA, FOS, FOSB, FOSL2, FOXA2, FOXB1, FOXB2, FOXC1, FOXC2, FOXD1, FOXD3, FOXF1, FOXF2, FOXH1, FOXJ1, FOXJ2, FOXK2, FOXL2, FOXN1, FOXO1, FOXO3, FOXO6, FOXP1, FOXP2, FOXP4, FOXQ1, GAS6, GATA2, GATA3, GATA4, GATA5, GATA6, GFI1, GFI1B, GLI1, GLI4, GLIS2, GSC, GSX1, GTF2H1, GTF2H5, GTF2IRD1, HAND1, HAND2, HCFC1, HDAC11, HDAC7, HES1, HES3, HES4, HES5, HES6, HES7, HEY1, HEY2, HIC1, HIF3A, HIVEP1, HIVEP2, HLX, HMGA1, HMGA2, HMGB1, HMX1, HMX3, HNF1B, HNF4G, HOXA1, HOXA10, HOXA3, HOXB2, HOXB4, HOXB7, HOXC12, HOXC4, HOXC9, HOXD10, HR, HRAS, HSF1, ID1, ID2, IKBKB, IL4, INSM1, IRAK1, IRAK3, IRF1, IRF2, IRF4, IRF7, IRF8, IRX1, IRX2, IRX3, IRX4, IRX5, ISL2, IWS1, JMY, JUN, JUNB, JUND, KAT2B, KAT5, KAT6A, KAT6B, KCTD1, KCTD15, KDM5B, KLF10, KLF11, KLF13, KLF14, KLF15, KLF16, KLF2, KLF3, KLF4, KLF6, KLF7, KLF9, L3MBTL1, LBX1, LBX2, LCOR, LDB1, LEF1, LHX1, LHX2, LHX3, LHX4, LHX5, LHX6, LHX9, LIF, LMO4, LMX1B, LRP8, MACROH2A1, MAD2L2, MAF, MAFA, MAFB, MAFF, MAFG, MAFK, MAPK7, MAPK8, MAPK9, MAZ, MDFI, MECOM, MECP2, MED24, MEF2D, MEIS2, METTL21A, MLX, MNT, MNX1, MRPL36, MSX1, MSX2, MTA1, MTA3, MTDH, MXI1, MYB, MYBBP1A, MYC, MYCN, MYOD1, MYT1, MYT1L, NAB1, NAB2, NACC2, NCOA1, NEUROD2, NEUROG2, NEUROG3, NFAM1, NFAT5, NFATC1, NFATC2, NFATC3, NFATC4, NFE2L1, NFE2L3, NFIA, NFIB, NFIC, NFIL3, NFIX, NFKBIA, NFKBID, NFKBIE, NKX1-1, NKX2-1, NKX2-2, NKX2-3, NKX2-4, NKX2-5, NKX2-8, NKX3-2, NKX6-2, NKX6-3, NOCT, NOD2, NOTCH1, NPAS2, NPAS4, NR1H2, NR1I2, NR2C1, NR2E1, NR2F1, NR2F2, NR2F6, NR3C1, NR4A1, NR4A2, NR4A3, NR5A2, NR6A1, NRF1, NTHL1, NTRK1, ONECUT1, ONECUT2, ONECUT3, OPTN, ORAI1, ORC6, OSR1, OTP, OTX1, OTX2, OVOL1, OVOL2, OVOL3, PAX2, PAX3, PAX5, PAX6, PAX7, PAX8, PBX2, PBX3, PDX1, PFDN1, PFDN4, PHC2, PHF1, PHF20, PHOX2A, PIAS4, PIM1, PKNOX1, PMF1, POGZ, POLR1G, POLR2C, POU2F3, POU3F2, POU3F3, POU4F3, POU6F1, PPARA, PPARGC1B, PRCC, PRDM16, PRKCD, PRKD2, PRMT2, PROP1, PROX1, PRRX2, PSMA6, PTCH1, PUF60, RARA, RARG, RAX2, RBBP8, RBCK1, RBFOX2, RCAN1, RCOR1, RCOR2, RELB, RELT, REST, RFX1, RFX3, RIPK1, RIPK4, RNF19A, RPS3, RPS6KA1, RPS6KA4, RREB1, RXRA, SALL1, SALL4, SATB2, SCGB3A1, SCRT1, SEBOX, SETD6, SHH, SIAH1, SIK1, SIM2, SIN3A, SIRT6, SIX1, SIX2, SIX5, SKI, SKOR1, SLC2A4RG, SMAD3, SMAD5, SMAD6, SMAD7, SNAI1, SOST, SOX1, SOX10, SOX11, SOX12, SOX13, SOX14, SOX17, SOX21, SOX4, SOX8, SOX9, SP1, SP3, SP5, SPDEF, SPEN, SPIB, SREBF1, SRF, STAT5A, STAT5B, TAB2, TACC1, TACC3, TAF1B, TAF1C, TAF2, TAF4, TAF6L, TAL1, TBL1X, TBPL1, TBR1, TBX1, TBX18, TBX2, TBX4, TBX5, TCF15, TCF20, TCF21, TCF25, TCF3, TCF7, TCFL5, TEAD1, TEAD3, TEAD4, TEF, TFAP2A, TFAP2B, TFAP2C, TFAP4, TFCP2L1, TFDP1, TFEB, TGIF2, THAP11, THRB, TLE1, TLE4, TLX3, TNIP2, TONSL, TRAF2, TRAF3, TRAF5, TRERF1, TRIB1, TRIM25, TRIM31, TRIM62, TRIM8, TRPS1, TSC22D1, TSC22D2, TSC22D4, TSHZ3, UBC, UBP1, UNCX, URI1, USF2, USP7, VAV1, VAX1, VDR, VEGFA, VEZF1, VSX1, WFS1, WNT1, WNT3A, WNT5A, YAP1, YWHAZ, YY1, ZBTB16, ZBTB17, ZBTB20, ZBTB35, ZBTB38, ZBTB48, ZC3H12A, ZEB2, ZFHX3, ZFP30, ZFP36L1, ZFP36L2, ZFP42, ZFP82, ZFP90, ZFPM1, ZGPAT, ZHX2, ZIC1, ZIC2, ZMYND8, ZNF117, ZNF12, ZNF135, ZNF217, ZNF23, ZNF250, ZNF274, ZNF30, ZNF354C, ZNF367, ZNF423, ZNF429, ZNF436, ZNF446, ZNF496, ZNF623, ZNF696, ZNF7, ZSCAN18, ZXDC

Column: 12864_2016_3077_MOESM2_ESM.xlsx-Sheet_S5-Unnamed_1
Genes (671): ABRA, ABT1, ADAM8, ADNP, ADNP2, AFF1, AFF4, AHR, AHRR, AKT1, ALX1, ALX4, ANKRD42, ANXA3, APBB1, APBB2, ARHGAP35, ARHGEF2, ARID3A, ARID5B, ARNT2, ARRB1, ARRB2, ARX, ASH1L, ASPSCR1, ATF1, ATF4, ATF6, ATOH8, BARHL1, BATF3, BAZ1B, BAZ2A, BBX, BCL10, BCL11B, BCL3, BCL6, BCOR, BHLHE22, BHLHE40, BHLHE41, BMAL1, BMP7, BMPR1A, BNC2, BPTF, BRD3, BRD8, BTAF1, BTG2, CAMK1D, CAMK2A, CASZ1, CAVIN1, CBL, CBX5, CCND1, CCND2, CCND3, CD19, CD36, CDCA4, CDCA7, CDCA7L, CDH1, CDK1, CDK2, CDK3, CDK5, CDK9, CDYL, CEBPB, CEBPD, CEBPG, CERS2, CFLAR, CHD4, CITED4, CLU, CMIP, CNBP, CNOT7, CNOT8, CREB3, CREB3L1, CREB3L3, CREB3L4, CREB5, CREBBP, CREBRF, CREM, CRTC1, CRTC3, CRY1, CSRNP1, CTBP1, CTCF, CTDP1, CTNNB1, CUX1, DAB2IP, DAP, DBP, DBX1, DDX3X, DEAF1, DHX9, DLX1, DLX2, DLX4, DMBX1, DMRT1, DMRTA1, DMTF1, DPF1, DYRK2, E2F1, E2F3, E2F5, EBF2, EBF4, EDEM2, EEF1A1, EGLN1, EGR1, EGR3, EHF, ELF2, ELF3, ELF4, ELK3, ELK4, EMX1, EMX2, EN2, ENC1, ENDOG, ENO1, EOMES, EP300, EPAS1, ERCC4, ESRRA, ETHE1, ETS2, ETV1, ETV2, ETV3, ETV4, ETV5, ETV6, EVX2, FEV, FLNA, FOS, FOSB, FOSL2, FOXA2, FOXB1, FOXD1, FOXE1, FOXI1, FOXJ1, FOXJ2, FOXJ3, FOXK1, FOXK2, FOXL1, FOXN2, FOXO1, FOXO3, FOXO4, FOXP1, FOXP4, FOXQ1, FZD1, FZD2, GABPB1, GATA3, GATAD2A, GBX2, GCFC2, GFI1B, GLI1, GLI2, GLIS2, GLIS3, GPBP1, GPBP1L1, GREM1, GRHL2, GSK3B, GTF2A1, GTF2E2, GTF2H1, GTF2H5, GTF2I, GTF2IRD1, GTF3C1, GTF3C6, HBP1, HCFC1, HDAC11, HDAC7, HES1, HES3, HES4, HES7, HEY1, HHEX, HIC1, HIVEP1, HIVEP2, HIVEP3, HLF, HMBOX1, HMG20A, HMGA1, HMGA2, HMOX1, HNF1A, HNF1B, HNF4A, HNRNPK, HOXA1, HOXA10, HOXA13, HOXA2, HOXA4, HOXB1, HOXB7, HOXB9, HOXC4, HOXC9, HR, HRAS, HSF1, HTT, ID1, ID2, ID3, IKBKB, IKBKG, IRAK2, IRF1, IRF2, IRF7, IRX3, IRX4, IRX5, ISL2, IWS1, JMY, JUN, JUNB, JUND, JUP, KAT2A, KAT2B, KAT5, KAT6A, KCTD1, KCTD15, KDM1A, KDM3A, KDM5A, KDM5B, KIRREL1, KLF10, KLF11, KLF12, KLF13, KLF14, KLF15, KLF16, KLF2, KLF3, KLF4, KLF5, KLF6, KLF7, KLF9, LBX1, LBX2, LCOR, LDB1, LHX1, LHX3, LHX4, LHX9, LIF, LITAF, LMO4, LMX1B, LRP8, MACROH2A1, MAD2L2, MAF, MAFA, MAFF, MAFG, MAFK, MALT1, MAMSTR, MAP2K5, MAP3K10, MAP3K13, MAPK10, MAPK3, MAPK9, MAX, MAZ, MDM2, MECOM, MECP2, MED13, MED24, MEF2D, MEIS1, MEIS2, MEIS3, MET, METTL21A, MGA, MID1, MIS18BP1, MITF, MKKS, MLF1, MLX, MNT, MNX1, MORF4L1, MORF4L2, MRPL36, MRTFB, MSX1, MSX2, MTA1, MTA2, MTA3, MTPN, MXI1, MYBBP1A, MYBL2, MYC, MYCN, MYD88, MYNN, MZF1, NAB1, NACC2, NCOA1, NFAT5, NFATC1, NFATC2, NFATC3, NFE2L3, NFIA, NFIB, NFIC, NFIL3, NFKB1, NFKB2, NFKBIA, NFKBID, NFKBIZ, NFX1, NFYA, NFYB, NKX2-2, NKX2-8, NKX6-2, NOCT, NOTCH1, NPAS1, NPAS2, NR1D1, NR1H2, NR2C1, NR2F1, NR2F2, NR2F6, NR3C1, NR4A1, NR4A2, NR4A3, NR5A2, NR6A1, NRF1, NTHL1, NTRK1, OCA2, ONECUT2, ONECUT3, ORAI1, OSR1, OTP, OTULIN, PAX2, PAX3, PAX5, PAX6, PAX8, PBX1, PBX3, PDGFC, PDLIM1, PER1, PER2, PFDN4, PHC2, PHF20, PHF8, PIAS1, PIM1, PITX1, PKNOX1, PMF1, POGZ, POLR1G, POLR2C, POLR2E, POLR2L, POU2F1, POU2F2, POU3F2, POU5F1, POU5F1B, POU6F1, PPARA, PPARD, PPARGC1B, PPP1R13L, PRCC, PRDM1, PRKAA1, PRKCA, PRKCE, PRKCH, PRKD2, PRNP, PROX1, PSMA6, PTCH1, PTEN, PTHLH, PTTG1IP, PURA, RARA, RARG, RBFOX2, RBPJ, RCOR1, RCOR2, REL, RELB, RERE, REST, RFX3, RFX4, RFX8, RIPK1, RIPK2, RIPK4, RNF10, RPS27A, RPS3, RPS6KA1, RPS6KA4, RREB1, RXRA, SATB2, SCAND1, SCAND3, SCARF1, SCMH1, SCRT1, SDCBP, SF1, SFRP4, SHH, SIAH1, SIK1, SIM1, SIN3A, SIX2, SIX4, SIX5, SKOR1, SLC2A4RG, SMAD2, SMAD3, SMAD6, SMAD7, SMARCA4, SNAI1, SNAI3, SNAPC2, SOST, SOX12, SOX13, SOX15, SOX17, SOX4, SOX9, SP1, SP100, SP3, SP4, SP5, SPEN, SPHK1, SREBF1, SRF, STAT1, STAT3, STAT4, STAT5A, STAT6, STK4, SUB1, SUMO1, TAB2, TACC3, TADA2A, TAF12, TAF1B, TAF4, TAF5L, TAF6L, TBK1, TBL1X, TBX18, TBX19, TBX2, TBX3, TBX6, TCEA2, TCF12, TCF20, TCF24, TCF25, TCF3, TCF7L2, TCFL5, TEAD1, TEAD2, TEAD3, TEAD4, TEF, TFAP2A, TFAP2C, TFAP4, TFCP2L1, TFE3, TFEB, TGFB1, TGFBR3, TGIF1, THBS1, TICAM1, TLE1, TLE4, TNFAIP3, TNFRSF10A, TNFRSF11A, TNFSF18, TNIP2, TONSL, TRAF1, TRAF2, TRAF3, TRAF5, TRERF1, TRIB1, TRIB2, TRIM25, TRIM27, TRIM32, TRIM37, TRIM52, TRIM62, TRIM8, TSC22D2, TSC22D3, TSC22D4, TSHZ3, TTC8, TXN, UBB, UBC, UBE2I, UBP1, UBR5, UBTF, UNCX, URI1, USF2, USP7, VAV1, VAX2, VEGFA, VEZF1, VSX1, VSX2, WDR11, WNT1, WWTR1, XBP1, XPO1, XRCC6, YAP1, YBX1, YEATS4, YWHAZ, YY1, ZBTB20, ZBTB25, ZBTB35, ZBTB38, ZC3H12A, ZEB1, ZEB2, ZFHX3, ZFP36L1, ZFP36L2, ZFP90, ZFPM1, ZGPAT, ZHX1, ZHX2, ZHX3, ZIC2, ZIC5, ZMYM2, ZMYND8, ZNF140, ZNF217, ZNF219, ZNF223, ZNF225, ZNF233, ZNF250, ZNF267, ZNF274, ZNF280C, ZNF280D, ZNF281, ZNF302, ZNF367, ZNF384, ZNF394, ZNF398, ZNF41, ZNF423, ZNF446, ZNF461, ZNF496, ZNF623, ZNF629, ZNF630, ZNF668, ZNF696, ZNF7, ZNF770, ZNF780B, ZNF789, ZSCAN22

Column: 12864_2016_3077_MOESM2_ESM.xlsx-Sheet_S5-Unnamed_2
Genes (616): ABRA, ABT1, ACOD1, ADAM8, ADNP, ADNP2, AEBP1, AFF1, AFF4, AHRR, AIM2, AKNA, ANXA3, APBB2, APEX1, AR, ARHGAP35, ARHGEF2, ARID3A, ARID3B, ARID5A, ARID5B, ARNT2, ARRB1, ARRB2, ATF1, ATF3, ATF4, ATF7IP, ATG7, ATOH8, BACH1, BACH2, BARHL1, BATF3, BAZ2A, BCL10, BCL3, BCL6, BCLAF1, BEX1, BHLHE40, BHLHE41, BIRC2, BMPR1A, BNC1, BNC2, BTAF1, CACTIN, CAMK1D, CAMK1G, CAMTA2, CARD8, CAVIN1, CBFA2T2, CBX5, CCND1, CCND3, CDCA4, CDK5, CDK9, CDKN2A, CDYL, CEBPB, CEBPD, CEP162, CERS2, CFLAR, CITED2, CITED4, CLOCK, CLU, CNOT7, COMMD6, CREB3, CREB3L1, CREB3L2, CREB3L4, CREB5, CREBBP, CREBRF, CREM, CRTC3, CRY1, CRY2, CSRNP1, CTCF, CTDP1, CTNNB1, CUX1, DAB2IP, DAP, DBP, DBX1, DDR2, DDX3X, DLX1, DLX2, DMRT1, DMRTB1, DOT1L, DYNC2I1, DYRK2, E2F2, E2F3, E2F7, EBF1, EBF3, EDA2R, EDEM2, EEF1A1, EGR1, EGR3, ELF1, ELF2, ELF4, ELK3, ELK4, ELOB, EMX2, EN1, ENO1, ENPP2, EP300, EPAS1, ERCC2, ERCC4, ESRRA, ETS1, ETS2, ETV3, ETV4, ETV6, FBXW7, FER, FLNA, FOS, FOSB, FOSL2, FOXC1, FOXC2, FOXD1, FOXD2, FOXF1, FOXJ2, FOXJ3, FOXK2, FOXL1, FOXN2, FOXO3, FOXP1, FOXP4, FZD1, FZD2, FZD4, GABPB1, GAS6, GAS7, GATA2, GATA6, GATAD2A, GBX2, GLI2, GLI3, GLI4, GLIS3, GPBP1L1, GREM1, GRHL3, GSK3B, GTF2A1, GTF2F2, GTF2H1, GTF2IRD1, GTF3A, GTF3C1, HAND2, HCFC1, HDAC2, HDAC5, HDAC7, HDAC9, HES1, HES4, HEY1, HIC1, HIF1A, HIVEP1, HIVEP2, HIVEP3, HLX, HMG20A, HMGA1, HMGA2, HMGB1, HMGB2, HMOX1, HNRNPK, HOXA1, HOXA3, HOXA4, HOXA9, HOXB1, HOXB2, HOXB4, HOXB7, HOXC10, HOXC4, HOXC9, HOXD3, HOXD4, HRAS, HSF1, HTT, ICAM1, ID1, ID2, ID3, IKBKB, IL6, IRAG1, IRF1, IRF2, IRX1, IRX2, IRX3, IRX5, IVNS1ABP, IWS1, JUN, JUNB, JUND, KAT2B, KAT5, KAT6A, KAT6B, KCTD15, KDM3A, KDM5A, KDM5B, KIF7, KIRREL1, KIT, KLF10, KLF11, KLF12, KLF13, KLF14, KLF16, KLF2, KLF3, KLF4, KLF5, KLF6, KLF7, KLF9, KRAS, LBX2, LCOR, LDB1, LDB2, LIF, LMO4, LZTFL1, LZTR1, LZTS1, MACROH2A1, MAF, MAFB, MAFF, MAFK, MALT1, MAMSTR, MAP3K10, MAPK10, MAPK11, MAPK3, MAPK7, MAPK8, MAVS, MAX, MAZ, MED14, MED24, MEF2C, MEF2D, MEIS1, MEIS2, MEOX2, MESP2, MET, METTL21A, MID1, MLX, MMP14, MNT, MORF4L2, MRPL36, MRTFA, MSRB2, MSX2, MTF2, MXI1, MYC, MYNN, MYOCD, MZF1, NAB1, NCOA6, NCOR1, NFAT5, NFATC1, NFATC2, NFATC3, NFATC4, NFE2L1, NFE2L3, NFIB, NFIL3, NFIX, NFKB1, NFKB2, NFKBIA, NFKBID, NFKBIE, NFX1, NFYC, NGF, NLK, NOCT, NOD1, NOTCH1, NPAS1, NPAS2, NPM1, NR1D1, NR2C1, NR2F1, NR2F2, NR3C1, NR4A1, NR4A2, NR4A3, NR6A1, NTRK1, ORAI1, ORAI3, ORC6, OSR1, PARP1, PATZ1, PAX6, PAX8, PBX3, PCGF2, PDGFC, PDLIM1, PELI1, PER1, PER2, PFDN1, PHC2, PHF1, PHF20, PHOX2A, PHTF2, PIAS4, PIM1, PITX1, PITX2, PKD1, PKNOX1, PLPP3, POLR2A, POU3F1, POU3F2, PPARA, PPARD, PPP1R13L, PRCC, PRDM1, PRDM2, PRKAA1, PRKCA, PRKCH, PRKD2, PRMT2, PRNP, PRRX1, PRRX2, PSMD9, PTCH1, PTEN, PTGIS, PTHLH, PTTG1, PTTG1IP, RAB23, RARA, RARG, RASSF1, RB1CC1, RBFOX2, RBPJ, RCAN1, RCOR1, REL, RELB, RELT, RERE, RFX3, RFX5, RFX8, RGCC, RIPK1, RIPK2, RIPK4, RLIM, RNF10, RNF31, RORA, RPS27A, RPTOR, RREB1, RXRA, SALL1, SATB2, SCARF1, SCMH1, SDCBP, SGK1, SHOX2, SIAH1, SIK1, SIM1, SIN3A, SIRT1, SIX1, SIX2, SIX5, SKI, SKOR1, SLC2A4RG, SMAD2, SMAD3, SMAD6, SMAD7, SMARCA5, SNAI1, SNAI2, SNAPC1, SNAPC2, SND1, SOX11, SOX12, SOX4, SOX6, SOX7, SOX9, SP1, SP3, SP9, SPEN, SRA1, SRCAP, SREBF1, SRF, STAT1, STAT4, STAT5A, STAT6, STING1, STK4, STON1, SUB1, SUPT3H, SUPT4H1, TAB2, TACC1, TADA2B, TAF12, TAF1C, TAF4, TAF6L, TAX1BP1, TBK1, TBL1X, TBPL1, TBX15, TBX18, TBX2, TBX6, TCEA2, TCF25, TCF4, TCF7L1, TCF7L2, TEAD1, TEAD2, TEAD3, TEAD4, TEF, TFAM, TFAP2A, TFAP4, TFB1M, TFCP2, TFDP3, TFE3, TFEB, TGFB1, TGFBR3, TGIF1, TGIF2, THBS1, TICAM1, TLE1, TLR4, TLR9, TNFAIP3, TNFSF18, TP53, TP63, TRAF1, TRAF3, TRAF5, TRAF6, TRERF1, TRIB1, TRIB2, TRIM13, TRIM25, TRIM26, TRIM32, TRIM34, TRIM37, TRIM62, TRIM8, TRPS1, TSC22D2, TSC22D3, TSHZ3, TTC8, TULP4, TUT4, TWIST1, TWIST2, TXN, UBB, UBC, UBE2V1, UBR5, UBTF, USF2, VDR, VEGFA, VEZF1, WNT2, WNT5A, WWP2, WWTR1, XBP1, XPC, YAF2, YAP1, YBX1, YEATS4, YWHAZ, YY1, ZBTB1, ZBTB17, ZBTB20, ZBTB35, ZBTB38, ZC3H12A, ZEB1, ZEB2, ZFHX3, ZFP36L1, ZFP36L2, ZFP42, ZFPM1, ZFPM2, ZGPAT, ZHX2, ZHX3, ZIC1, ZKSCAN5, ZMYM2, ZMYND8, ZNF140, ZNF146, ZNF217, ZNF225, ZNF267, ZNF274, ZNF281, ZNF292, ZNF311, ZNF320, ZNF384, ZNF398, ZNF438, ZNF496, ZNF521, ZNF628, ZNF665, ZNF668, ZNF696, ZNF7, ZNF75D, ZNF770, ZNF83, ZRANB2, ZSCAN22, ZXDC

Column: 12864_2016_3077_MOESM2_ESM.xlsx-Sheet_S5-Unnamed_3
Genes (477): ABT1, ADAM8, ADNP, ADNP2, AEBP1, AFF4, AKNA, APBB1, APBB2, APEX1, ARHGEF2, ARID3A, ARID5A, ARID5B, ATF3, ATF4, ATG7, ATOH8, BACH1, BACH2, BATF3, BAZ1B, BBS10, BCL10, BCL2L1, BCL3, BCL6, BCLAF1, BCOR, BHLHE40, BHLHE41, BIRC2, BMAL1, BMPR1A, BNC2, BRD3, BTAF1, BTG2, CAMK1D, CAVIN1, CBX5, CCND1, CCND2, CCND3, CDCA4, CDCA7L, CDK5, CDK9, CDKN2A, CDYL, CEBPB, CEBPD, CERS4, CERS5, CFLAR, CITED2, CITED4, CLOCK, CLU, CNOT7, CNOT8, COMMD6, CREB3, CREB3L1, CREB3L2, CREB3L4, CREB5, CREBBP, CREBRF, CREM, CRTC3, CRY1, CSRNP1, CTBP1, CTCF, CTDP1, CUX1, DAB2IP, DBP, DBX1, DDR2, DDX3X, DHX9, DLX1, DLX2, DOT1L, E2F3, E2F5, EEF1A1, EGLN1, EGR1, EGR3, ELF1, ELF2, ELF3, ELK3, ELK4, ELOA, ENC1, ENO1, ENPP2, EP300, EPAS1, ERCC4, ESRRA, ETS1, ETV1, ETV6, FLNA, FOS, FOSB, FOSL2, FOXC1, FOXD1, FOXE1, FOXF1, FOXF2, FOXJ2, FOXK2, FOXL1, FOXO3, FOXP1, FOXP4, FZD2, FZD4, GABPB1, GAS6, GAS7, GATA2, GATA6, GATAD2A, GLI1, GLI3, GLI4, GLIS2, GLIS3, GPBP1, GPBP1L1, GREM1, GTF2A1, GTF2H1, GTF2H5, GTF2IRD1, HCFC1, HDAC2, HDAC7, HDAC9, HES1, HES4, HEY1, HIC1, HIPK2, HIVEP1, HIVEP2, HIVEP3, HMGA2, HMGB1, HMOX1, HNRNPK, HOXA2, HOXA4, HOXA6, HOXB1, HOXB2, HOXB4, HOXB5, HOXB7, HTATSF1, HTT, ICAM1, ID2, ID3, IKBKB, IL1B, IL6, IRAG1, IRF1, IRF7, IVNS1ABP, JAZF1, JUN, JUNB, JUND, KAT5, KAT6A, KAT6B, KAT8, KCTD15, KDM3A, KDM5B, KLF10, KLF11, KLF12, KLF13, KLF15, KLF16, KLF2, KLF4, KLF6, KLF7, KLF9, KRAS, LBX2, LCOR, LDB1, LIF, LMO4, LZTR1, LZTS1, MACROH2A1, MAFB, MAFF, MAFG, MAFK, MALT1, MAPK11, MAPK3, MAPK7, MAX, MAZ, MDFIC, MED24, MEF2D, MEIS1, MEIS2, MET, METTL21A, MGA, MLX, MMP14, MNT, MORF4L2, MRPL36, MSRB2, MSX2, MXI1, MYC, MYNN, MYOCD, NAB1, NACC2, NCOA6, NCOR1, NF1, NFATC1, NFATC2, NFATC3, NFATC4, NFE2L3, NFIA, NFIB, NFIC, NFIL3, NFIX, NFKB1, NFKB2, NFKBIA, NFKBID, NFX1, NFYA, NGF, NKX2-6, NOD1, NPAS2, NR1D1, NR2C1, NR2F1, NR2F2, NR2F6, NR3C1, NR4A2, NR4A3, NR6A1, OLIG3, ORAI1, ORC6, PATZ1, PAX6, PBX1, PBX3, PCGF2, PDGFC, PDLIM1, PELI1, PER1, PER2, PFDN1, PHC2, PHF20, PHTF2, PIAS4, PITX1, PKD1, PKNOX1, PLPP3, POLR2I, POU3F2, POU5F2, PPARD, PPARGC1A, PPP1R13L, PRCC, PRDM1, PRKAA1, PRKCE, PRKCH, PRKCQ, PRMT2, PRRX1, PRRX2, PSMA7, PTCH1, PTGIS, PTTG1IP, RARA, RARG, RB1CC1, RBFOX2, RBPJ, RCOR1, REL, RELB, RELT, RERE, REST, RFX8, RGCC, RIPK1, RIPK2, RNF19A, RORA, RREB1, SALL1, SALL2, SATB2, SCARF1, SCMH1, SF1, SGK1, SIAH1, SIK1, SIN3A, SIRT1, SIX1, SIX5, SKOR1, SLC2A4RG, SMAD2, SMAD3, SMAD6, SMAD7, SMAD9, SNAI2, SOX11, SOX12, SOX4, SOX9, SP1, SP3, SPEN, SRCAP, SREBF1, SRF, STAT1, STAT3, STAT5B, STAT6, STK4, SUB1, SUMO1, SUPT3H, SUPT4H1, TAB2, TACC1, TAF1C, TAF4, TAF6L, TBX2, TBX3, TBX4, TBX5, TCF21, TCF25, TCF4, TCF7L1, TCF7L2, TEAD1, TEAD2, TEAD3, TEF, TFAM, TFAP4, TFB1M, TFEB, TFEC, TGIF1, TGIF2, THBS1, TICAM1, TLE1, TLE4, TNFAIP3, TNFSF18, TP53, TRAF2, TRAF3, TRERF1, TRIB1, TRIB2, TRIM22, TRIM25, TRIM28, TRIM32, TRIM62, TRIM8, TSC22D1, TSC22D2, TSHZ3, TWIST1, TWIST2, TXN, UBC, UBE2I, UBE2V1, UBP1, UBTF, USF2, VEGFA, WNT5A, WWTR1, XRCC5, YAP1, YBX1, YEATS4, YWHAZ, YY1, ZBTB17, ZBTB20, ZBTB25, ZBTB35, ZBTB38, ZBTB4, ZC3H12A, ZEB1, ZEB2, ZFAT, ZFHX3, ZFHX4, ZFP36L1, ZFP36L2, ZFPM1, ZFPM2, ZHX2, ZHX3, ZKSCAN5, ZMYM2, ZMYND8, ZNF140, ZNF217, ZNF225, ZNF229, ZNF24, ZNF274, ZNF292, ZNF311, ZNF367, ZNF384, ZNF410, ZNF436, ZNF438, ZNF496, ZNF518B, ZNF521, ZNF639, ZNF668, ZNF696, ZNF83

Column: 12864_2016_3077_MOESM2_ESM.xlsx-Sheet_S5-Unnamed_4
Genes (571): ABRA, ABT1, ADAM8, ADNP, ADNP2, AFF1, AFF4, AHR, AHRR, AKNA, AKT1, ALX1, ANKRD30B, ANXA3, APBB2, APEX1, AR, ARHGEF2, ARID5B, ATF1, ATF3, ATF4, ATF7IP, ATG7, BACH1, BATF3, BAZ1B, BCL10, BCL2L1, BCL3, BCL6, BCLAF1, BCOR, BEX1, BHLHE40, BHLHE41, BMPR1A, BNC2, BTAF1, CAMK1D, CAMK2A, CAMTA2, CASK, CBX5, CCND1, CCND3, CCNH, CD36, CDCA4, CDCA7L, CDK1, CDK5, CDK9, CDKN2A, CDX1, CDYL, CEBPB, CEBPD, CEP162, CERS2, CERS5, CFLAR, CHD4, CITED2, CLU, CMKLR1, CNOT7, COMMD6, CREB3, CREB3L1, CREB3L2, CREB5, CREBBP, CREBRF, CREM, CRTC3, CRY1, CRY2, CSRNP1, CTBP1, CTDP1, CUX1, DAB2IP, DBP, DBX1, DDX3X, DHX9, DIDO1, DLX1, DLX2, DOT1L, DROSHA, DYRK2, E2F1, E2F3, EDA2R, EDEM2, EEF1A1, EGLN1, EGR1, EGR3, EHF, ELF1, ELF2, ELF4, ELK3, ELK4, ELOA, EMX2, EN1, ENC1, ENO1, ENPP2, EP300, EPAS1, ERCC2, ERCC4, ESRRA, ETS1, ETS2, ETV1, ETV4, ETV6, FBXW7, FER, FLNA, FOS, FOSB, FOSL1, FOSL2, FOXC1, FOXD1, FOXF1, FOXF2, FOXJ2, FOXK1, FOXK2, FOXL1, FOXN2, FOXO1, FOXO3, FOXO6, FOXP1, FOXP2, FZD1, FZD2, GABPB1, GATA2, GATAD2A, GCM1, GLI1, GLI2, GLI3, GLIS2, GLIS3, GPBP1, GPBP1L1, GREM1, GSC, GSK3B, GTF2A1, GTF2B, GTF2H1, GTF2IRD1, GTF3A, GTF3C1, HAND2, HCFC1, HDAC2, HDAC5, HDAC7, HDAC9, HES1, HES4, HEY1, HIC1, HIVEP1, HIVEP2, HLX, HMG20A, HMGA2, HMGB1, HMOX1, HNRNPK, HOXA11, HOXA6, HOXA9, HOXB1, HOXC11, HOXC13, HOXC4, HOXC9, HRAS, HTT, ID1, ID2, ID3, IFI16, IKBKB, IL1B, IL6, IRAG1, IRF1, IRF9, IRX2, IRX5, IRX6, IVNS1ABP, JAZF1, JUN, JUNB, JUND, KAT2B, KAT5, KAT6A, KAT6B, KAT8, KCTD1, KDM3A, KDM5B, KIRREL1, KLF10, KLF12, KLF13, KLF14, KLF16, KLF2, KLF4, KLF5, KLF6, KLF7, KLF9, KRAS, LCOR, LDB1, LHX2, LHX4, LMO4, LMX1B, MACROH2A1, MAF, MAFB, MAFF, MAFK, MALT1, MAP3K10, MAPK10, MAPK11, MAPK3, MAPK7, MAPK8, MAX, MAZ, MDFIC, MECOM, MECP2, MED13, MED24, MEF2D, MEIS1, MEIS2, MESP2, MET, METTL21A, MITF, MKX, MLX, MMP14, MNT, MORF4L2, MRPL36, MRTFA, MSC, MSX2, MTDH, MXI1, MYC, MYNN, MZF1, NAB1, NACC2, NCOA1, NCOA6, NCOR1, NFAT5, NFATC1, NFATC2, NFATC3, NFATC4, NFE2L1, NFE2L3, NFIC, NFIL3, NFIX, NFKB1, NFKB2, NFKBIA, NFKBID, NFKBIZ, NFYA, NGF, NLK, NOCT, NOD1, NOTCH1, NPAS1, NPAS2, NR1D1, NR2C1, NR2F1, NR2F2, NR2F6, NR3C1, NR4A1, NR4A2, NR4A3, NR5A2, NR6A1, ORAI1, ORC6, OSR1, PARD6A, PARP1, PAX6, PAX8, PBX3, PCGF2, PDGFC, PDLIM1, PELP1, PER1, PER2, PGR, PHC2, PHF1, PHF20, PHTF2, PIDD1, PIM1, PITX1, PITX2, PITX3, PKD1, PKNOX1, PLPP3, POGZ, POLR1G, POU3F2, PPARA, PPARD, PPP1R13L, PRCC, PRDM1, PRDM14, PRKAA1, PRKCA, PRKCH, PRKD2, PRMT2, PRNP, PRRX1, PRRX2, PTCH1, PTEN, PTGIS, PTHLH, PTTG1, RAB23, RARA, RARG, RASSF1, RBFOX2, RBPJ, RCOR1, REL, RELA, RELB, RERE, RFX3, RFX8, RGCC, RIPK1, RIPK2, RIPK4, RNF19A, RORA, RREB1, RUNX3, RXRA, SALL1, SATB2, SCML1, SDCBP, SGK1, SIAH1, SIK1, SIM1, SIN3A, SIRT1, SIX1, SIX5, SKI, SKOR1, SLC2A4RG, SMAD2, SMAD3, SMAD6, SMAD7, SMARCB1, SNAI2, SNAPC1, SNAPC2, SOX12, SOX9, SP1, SP100, SP3, SP7, SPEN, SPOPL, SRCAP, SREBF1, SRF, SRI, STAT3, STAT5A, STAT5B, STAT6, STK4, SUB1, SUFU, SUPT3H, SUPT4H1, TAB2, TACC1, TACC3, TAF10, TAF1C, TAF5L, TAF6L, TAX1BP1, TBK1, TBL1X, TBPL1, TBX15, TBX18, TBX2, TBX3, TBX4, TCEA2, TCF25, TCF4, TCF7L1, TCF7L2, TCFL5, TEAD1, TEAD2, TEAD3, TEF, TFAM, TFAP2A, TFAP2C, TFAP4, TFB1M, TFCP2L1, TFE3, TFEB, TFEC, TGFB1, TGFBR3, TGIF1, TGIF2, THBS1, TICAM1, TLE1, TLE4, TLR9, TNFAIP3, TNFRSF10A, TNFSF18, TNFSF4, TP53, TRAF2, TRAF3, TRERF1, TRIB1, TRIB2, TRIM22, TRIM25, TRIM31, TRIM32, TRIM34, TRIM52, TRIM62, TRIM8, TSC22D1, TSC22D2, TSC22D3, TTC8, TULP4, TUT4, TWIST1, TWIST2, TXN, UBC, UBE2V1, UBR5, UBTF, USF2, VEGFA, WNT16, WNT2, WNT5A, WWTR1, YAP1, YBX1, YEATS4, YWHAZ, YY1, ZBTB1, ZBTB17, ZBTB20, ZBTB35, ZBTB38, ZC3H12A, ZEB1, ZEB2, ZFHX3, ZFHX4, ZFP36L1, ZFP36L2, ZFP42, ZFPM1, ZHX2, ZIC2, ZKSCAN5, ZMYND8, ZNF146, ZNF148, ZNF217, ZNF225, ZNF274, ZNF281, ZNF292, ZNF311, ZNF320, ZNF367, ZNF384, ZNF396, ZNF398, ZNF423, ZNF436, ZNF438, ZNF446, ZNF496, ZNF518B, ZNF521, ZNF622, ZNF623, ZNF628, ZNF639, ZNF668, ZNF696, ZNF699, ZNF75D, ZNF808, ZNF83, ZRANB2, ZSCAN20, ZSCAN22, ZXDC

Column: 12864_2016_3077_MOESM2_ESM.xlsx-Sheet_S5-Unnamed_5
Genes (480): ABT1, ADAM8, ADNP, ADNP2, AEBP1, AFF4, AHR, AHRR, AKNA, AKT1, ANXA3, APBB2, ARHGEF2, ARID3A, ARID5A, ARID5B, ARRB1, ASPSCR1, ATF1, ATF3, ATF4, ATF7IP, ATG7, ATOH8, BACH1, BATF3, BAZ2A, BCL10, BCL3, BCL6, BCLAF1, BCOR, BHLHE40, BHLHE41, BIRC2, BMAL1, BMPR1A, BNC2, BRD3, BTAF1, BTG2, CAMK1D, CAT, CBX5, CCND1, CCND3, CD19, CDCA4, CDCA7, CDCA7L, CDK5, CDK9, CDKN2A, CDYL, CEBPB, CEBPD, CEP162, CFLAR, CITED2, CLU, CMKLR1, CNOT7, COMMD6, CREB3, CREB3L1, CREB3L2, CREB3L4, CREB5, CREBBP, CREBRF, CREM, CRY1, CRY2, CSRNP1, CTBP1, DAB2IP, DBP, DDX3X, DHX9, DIDO1, DLX2, DLX5, DMRT1, DOT1L, DROSHA, E2F3, EDA2R, EEF1A1, EGLN1, EGR1, EGR3, ELF1, ELF2, ELK3, ELK4, ENC1, ENO1, ENPP2, EOMES, EP300, EPAS1, ERCC4, ETS1, ETV1, ETV3, ETV6, FER, FLNA, FOS, FOSB, FOSL1, FOSL2, FOXC1, FOXC2, FOXE3, FOXF1, FOXF2, FOXJ2, FOXJ3, FOXK1, FOXK2, FOXL1, FOXN2, FOXO3, FOXP1, FZD4, GABPB1, GAS6, GATA2, GLI1, GLI2, GLI3, GLIS3, GPBP1, GPBP1L1, GREM1, GRHL1, GRHL3, GTF2A1, GTF2B, GTF2H1, GTF2H5, GTF2IRD1, GTF3C1, HAND2, HCFC1, HDAC2, HDAC5, HDAC7, HES1, HES4, HEY1, HIC1, HIPK1, HIPK2, HIVEP1, HIVEP2, HMGB1, HMGB2, HMOX1, HNRNPK, HRAS, HTATSF1, HTT, ID1, ID2, ID3, IFI16, IKBKB, IL6, IRF1, IRF9, IRX2, IRX3, IVNS1ABP, JAZF1, JMY, JUN, JUNB, JUND, KAT2B, KAT5, KDM3A, KIRREL1, KLF10, KLF11, KLF12, KLF13, KLF14, KLF15, KLF16, KLF2, KLF4, KLF6, KLF7, KLF9, KRAS, LBX2, LCOR, LDB1, LDB2, LHX8, LMO4, LZTR1, MAFB, MAFF, MAFG, MAFK, MAMSTR, MAP3K10, MAPK11, MAPK3, MAX, MAZ, MECP2, MED13, MED24, MEF2D, MEIS2, MESP2, MET, MGA, MKX, MLX, MMP14, MNT, MRPL36, MSC, MSRB2, MSX1, MSX2, MTDH, MXI1, MYC, MYNN, NAB1, NACC2, NCOA6, NF1, NFAT5, NFATC1, NFATC2, NFATC3, NFATC4, NFE2L1, NFIB, NFIC, NFIL3, NFIX, NFKB1, NFKB2, NFKBIA, NFKBID, NFKBIE, NFKBIZ, NFX1, NFYA, NGF, NOD1, NOD2, NPAS1, NPAS2, NR1D1, NR2C1, NR2F1, NR2F2, NR2F6, NR3C1, NR4A2, NR4A3, NR5A2, NR6A1, ORAI1, ORC6, OSR1, PAX6, PAX9, PBX1, PBX3, PCGF2, PDGFC, PER1, PHC2, PHF20, PIAS4, PIM1, PITX1, PKD1, PKNOX1, PLPP3, POGZ, POU5F2, PPARA, PPARD, PPP1R13L, PRCC, PRDM1, PRDM5, PRKAA1, PRKCE, PRKD2, PRMT2, PRRX1, PRRX2, PTCH1, PTEN, PTTG1IP, RARA, RARG, RASSF1, RBPJ, RCOR1, RCOR2, REL, RELB, RERE, RFX3, RFX8, RGCC, RIPK1, RNF19A, RORA, RREB1, RUNX1T1, RUNX3, RXRB, SALL1, SF1, SHOX2, SIAH1, SIN3A, SIRT1, SIX1, SIX2, SIX5, SKI, SKOR1, SLC2A4RG, SMAD2, SMAD3, SMAD6, SMAD7, SNAI1, SNAI2, SNAPC2, SOX12, SOX4, SOX9, SP1, SP100, SP3, SP9, SPEN, SRCAP, SREBF1, SRF, STAT3, STAT5B, STAT6, STK4, STON1, SUB1, SUPT3H, TAB2, TACC1, TADA2A, TAF12, TAF4, TAF6L, TBK1, TBL1X, TBX15, TBX18, TBX2, TBX3, TBX6, TCF25, TCF4, TCF7L2, TEAD1, TEAD2, TEAD3, TEAD4, TEF, TFAM, TFAP2A, TFAP2C, TFAP4, TFB1M, TFE3, TFEB, TGFB1, TGFBR3, TGIF1, THBS1, THRB, TICAM1, TLE1, TLR9, TNFAIP3, TNFSF18, TP63, TRADD, TRAF2, TRAF3, TRERF1, TRIB1, TRIB2, TRIM22, TRIM25, TRIM31, TRIM32, TRIM38, TRIM62, TRIM8, TSC22D2, TSC22D3, TSHZ1, TSHZ3, TTC8, TUT4, TWIST1, TWIST2, TXN, UBB, UBC, UBE2V1, UBR5, UBTF, USF2, VEGFA, VEZF1, WNT16, WNT5A, WWTR1, XPC, XPO1, YAF2, YAP1, YBX1, YEATS4, YWHAZ, YY1, ZBED6, ZBTB1, ZBTB17, ZBTB20, ZBTB35, ZBTB38, ZC3H12A, ZEB1, ZEB2, ZFAT, ZFHX3, ZFP36L1, ZFP36L2, ZHX2, ZHX3, ZKSCAN5, ZMYM2, ZMYND8, ZNF146, ZNF217, ZNF219, ZNF225, ZNF24, ZNF274, ZNF292, ZNF367, ZNF423, ZNF436, ZNF438, ZNF518B, ZNF521, ZNF622, ZNF639, ZNF668, ZNF696, ZNF83, ZXDC

Column: 12864_2016_3077_MOESM2_ESM.xlsx-Sheet_S5-Unnamed_6
Genes (593): ABRA, ABT1, ADAM8, ADD1, ADNP, ADNP2, AFF1, AFF4, AHR, AHRR, AKNA, AKT1, ALX4, ANKRD30B, APBB1, APBB2, APEX1, ARHGEF2, ARID3A, ARID5A, ARID5B, ARRB1, ASPSCR1, ATF1, ATF3, ATF4, ATF6B, ATF7IP, ATG7, ATMIN, ATOH8, BATF3, BAZ1B, BBX, BCL10, BCL11B, BCL2L1, BCL3, BCL6, BCLAF1, BCOR, BHLHE40, BHLHE41, BIRC2, BMAL1, BMP7, BMPR1A, BNC1, BNC2, BRD3, BTAF1, BTG2, CAMK1D, CASK, CAT, CBX5, CCND1, CD34, CD36, CDCA4, CDK1, CDK5, CDK9, CDKN2A, CDYL, CEBPB, CEBPD, CEP162, CERS2, CERS5, CFLAR, CHD4, CITED2, CLU, CMIP, CMKLR1, COMMD6, CREB3, CREB3L1, CREB3L2, CREB3L4, CREB5, CREBBP, CREBRF, CREM, CRY1, CRY2, CSRNP1, CTBP1, CTDP1, CTNNB1, CUX1, CYTL1, DAB2IP, DACT1, DAP, DBP, DBX1, DDR2, DDX3X, DEAF1, DEDD, DHX9, DIDO1, DLX1, DLX2, DMRT1, DOT1L, DROSHA, DYRK2, E2F3, EBF3, EDA2R, EDEM2, EEF1A1, EGLN1, EGR1, EGR3, ELF1, ELF2, ELF4, ELK3, ELK4, EMX2, EN1, ENC1, ENO1, ENPP2, EP300, EPAS1, ERCC2, ERCC4, ETHE1, ETS1, ETS2, ETV1, ETV3, ETV4, ETV6, FBXW7, FER, FLNA, FOS, FOSB, FOSL2, FOXD1, FOXJ2, FOXK1, FOXK2, FOXL1, FOXN2, FOXO3, FOXO6, FOXP1, FOXP2, FOXP4, FOXS1, FZD1, FZD2, GABPB1, GAS6, GATA2, GATAD2A, GBX2, GLI1, GLI2, GLI3, GLI4, GLIS2, GLIS3, GPBP1L1, GREM1, GRHL3, GSK3B, GTF2A1, GTF2B, GTF2H1, GTF2IRD1, GTF3C1, HAND2, HCFC1, HDAC2, HDAC5, HDAC7, HDAC9, HES1, HES4, HEY1, HIC1, HIPK2, HIVEP1, HIVEP2, HIVEP3, HLX, HMGB1, HMOX1, HNRNPD, HNRNPK, HOXA4, HOXA6, HOXA9, HOXB1, HOXB2, HOXB4, HOXB7, HOXB9, HOXC10, HOXC13, HOXC4, HOXC9, HOXD4, HRAS, HTT, ID1, ID2, ID3, IFI16, IKBKB, IL6, IRAK1, IRAK3, IRF1, IRF7, IRF9, IRX1, IRX2, IRX3, IRX5, IRX6, IVNS1ABP, JAK2, JAZF1, JDP2, JUN, JUNB, JUND, KAT2B, KAT5, KAT6A, KAT7, KAT8, KCTD15, KDM3A, KDM5B, KIF7, KIRREL1, KIT, KLF10, KLF11, KLF12, KLF13, KLF14, KLF15, KLF2, KLF4, KLF6, KLF7, KLF9, KRAS, LCOR, LDB1, LMO4, LMX1B, LZTR1, LZTS1, MACROH2A1, MAFB, MAFF, MAFG, MAFK, MAMSTR, MAP3K10, MAPK10, MAPK11, MAPK3, MAPK7, MAPK8, MAX, MAZ, MDFIC, MDM2, MECP2, MED13, MED24, MEF2C, MEF2D, MEIS1, MEIS2, MEIS3, MESP2, MET, MGA, MID1, MIS18BP1, MKX, MLX, MMP14, MNT, MORF4L2, MRPL36, MRTFA, MSC, MSX2, MTDH, MXI1, MYC, MYNN, NAB1, NAB2, NACC2, NCOA6, NF1, NFAT5, NFATC1, NFATC2, NFATC3, NFATC4, NFE2L1, NFE2L2, NFE2L3, NFIA, NFIC, NFIL3, NFIX, NFKB1, NFKB2, NFKBIA, NFKBID, NFX1, NFYA, NGF, NLK, NOCT, NOD1, NOD2, NOTCH2, NPAS1, NPAS2, NPM1, NR2C1, NR2F1, NR2F2, NR2F6, NR3C1, NR4A2, NR4A3, NR5A2, NR6A1, NRF1, ORAI1, ORC6, PATZ1, PAX6, PAX8, PBX1, PBX3, PDGFC, PDLIM1, PELI1, PER1, PER2, PFDN4, PGR, PHC2, PHF20, PHF8, PIAS4, PIM1, PITX1, PITX2, PKD1, POGZ, POLR1G, POU3F2, PPARA, PPARD, PPP1R13L, PRCC, PRDM1, PRDM2, PRKAA1, PRKCA, PRKCD, PRKCE, PRKCH, PRKCQ, PRKD1, PRKD2, PRMT2, PRNP, PRRX1, PRRX2, PTCH1, PTGIS, PTHLH, PTTG1IP, RAB23, RARA, RARG, RASSF1, RB1CC1, RBFOX2, RBPJ, RCAN1, RCOR1, RCOR2, RELA, RELB, RELT, RERE, REST, RFX1, RFX8, RGCC, RIPK1, RIPK2, RNF4, RORA, RREB1, RUNX3, RXRA, SALL1, SATB2, SCML1, SDCBP, SF1, SGK1, SIAH1, SIK1, SIM1, SIN3A, SIRT1, SIX1, SIX2, SIX4, SIX5, SKOR1, SLC2A4RG, SMAD2, SMAD3, SMAD6, SMAD7, SNAI1, SNAI2, SNAPC1, SOX12, SOX9, SP2, SP3, SP7, SPEN, SPHK1, SRCAP, SREBF1, SRF, STAT1, STAT4, STAT5B, STAT6, STK4, STON1, STRN3, SUB1, SUPT3H, TAB2, TACC1, TAF12, TAF1C, TAF4, TAF5L, TAF6L, TBK1, TBL1X, TBPL1, TBPL2, TBX15, TBX18, TBX3, TBX5, TCEA2, TCF12, TCF25, TCF4, TCF7L1, TCF7L2, TEAD1, TEAD2, TEAD3, TEAD4, TEF, TFAM, TFAP2A, TFAP2C, TFAP4, TFB1M, TFE3, TFEB, TGFB1, TGFBR3, TGIF1, TGIF2, THBS1, TICAM1, TLE4, TLR4, TLR9, TNFSF18, TP53, TRAF2, TRAF3, TRERF1, TRIB1, TRIB2, TRIM22, TRIM25, TRIM32, TRIM38, TRIM62, TRIM8, TRPS1, TRRAP, TSC22D2, TSC22D3, TTC8, TULP4, TWIST1, TWIST2, TXN, UBC, UBE2V1, UBR5, UBTF, USF2, VDR, VEGFA, VEZF1, WNT5A, WWTR1, YAF2, YAP1, YBX1, YEATS4, YWHAZ, YY1, ZBTB1, ZBTB17, ZBTB20, ZBTB35, ZBTB38, ZC3H12A, ZEB2, ZFAT, ZFHX3, ZFP36L1, ZFP36L2, ZFPM1, ZFPM2, ZHX2, ZHX3, ZKSCAN4, ZKSCAN5, ZMYM2, ZMYND8, ZNF148, ZNF217, ZNF225, ZNF24, ZNF263, ZNF267, ZNF274, ZNF292, ZNF311, ZNF320, ZNF367, ZNF384, ZNF396, ZNF398, ZNF41, ZNF436, ZNF438, ZNF518B, ZNF521, ZNF622, ZNF628, ZNF639, ZNF641, ZNF668, ZNF696, ZNF75D, ZNF789, ZNF83, ZRANB2, ZXDC
